Paper: PMC9487080
Gene lists read by software from the paper's tables and supplementary files (Rummagene). Names were converted to human gene symbols, whatever the organism studied; row order is not kept.

Column: 12890_2022_2161_MOESM2_ESM.xlsx-OAK_POPLAR_btmb_variants-Unnamed_11
Caption: addition, patients with the synonymous gene mutations were not included shown in Additional file **2**  Additional file 2: Table S2. Detailed information of gene mutations in NSCLCs from OAK and POPLAR clinical trials
Genes (404): ATM, TP53BP1, RUNX1T1, CYLD, MRE11, NCOR1, CDKN1B, GATA1, CTCF, GATA3, GSK3B, SMAD3, SYK, ROS1, KDR, BMPR1A, SRC, ASXL1, RAD54L, FANCM, CEBPA, DAXX, NFE2L2, MYD88, CDKN1A, IGF2, BAP1, ESR1, SDHD, ZBTB2, MEF2B, MLH1, TNKS2, JAK3, RPA1, MKNK1, TNKS, PRSS1, ARID1A, ALOX12B, NTRK3, SMAD2, KEL, NSD1, ERBB2, NPM1, SNCAIP, FLT4, SOX2, PDGFRA, IGF2R, TBX3, CDKN2C, RAD51C, UGT1A1, CUL4A, NUP93, CYP17A1, DNMT3A, FCGR3A, ADGRA2, ARFRP1, MAGI2, BRCA2, FANCF, PRDM1, CBL, BCL2, RAC1, EPHA5, MSH6, DPYD, JAK1, CUL3, MEN1, EP300, KRAS, NFKBIA, EPHA6, DDR1, MKNK2, RAD51, PHLPP2, PTCH2, CD274, CHD2, TNFAIP3, FANCA, ERBB4, JUN, CDK8, ERCC2, TET2, FLT3, CIC, MYCN, TGFBR2, SMARCB1, PARP4, MDM4, BACH1, LRP1B, IRF4, PALB2, ATRX, LZTR1, BCORL1, TIPARP, AKT1, BRCA1, RAD51D, ERRFI1, PAX5, PIK3C3, INHBA, H3-3A, MYCL, NBN, NUDT1, CBFB, MPL, PIK3CG, SOX10, CDH1, VEGFA, GNAS, FGFR3, FGF6, ALK, SUFU, HGF, TOE1, U2AF1, PNRC1, WT1, CYP3A5, KEAP1, POLE, FANCE, ZNRF3, KMT2C, BRAF, RPTOR, NTRK2, RARA, ATR, CASP8, RAD51B, SPTA1, RICTOR, ABRAXAS1, IKZF1, HLA-A, LTK, XRCC3, SDHB, SOX9, SH2B3, SPOP, SMAD4, PRKN, EGFR, CRKL, FGF12, KIT, TNF, STAG2, PPARG, LRP6, CHEK1, PARP1, EPHA3, ABCC4, GRM3, EZH2, TSHR, KDM6A, MAP3K1, RB1, MSH2, REL, INSR, ACVR1B, CREBBP, STAT3, FGFR1, AURKB, CCND3, GNAQ, KLHL6, UGT1A7, KDM5A, AMER1, GID4, MTOR, ERG, FANCD2, ERBB3, NF2, CHD4, FANCC, PIK3R2, ARID2, CHUK, ARID1B, ABCB1, KAT6A, CSF1R, NOTCH4, MAP2K1, PPP2R1A, AR, AXL, PDK1, FH, EMSY, LYN, FLCN, TNFRSF14, JAK2, TOP1, FGF19, CDH5, STAT4, FGFR4, FAS, ZNF703, ABL2, TYRO3, PIK3C2G, PARP2, IRS2, MET, LRP2, MCL1, GATA4, GEN1, LMO1, PTEN, BRD4, TRRAP, GREM1, CCND1, PIK3C2B, FGFR2, EPHB1, SDHC, FGF4, PIK3CA, RBM10, MST1R, PRKDC, ABCG2, IL7R, PRSS8, PDGFRB, HOXB13, SDHA, BRIP1, FLT1, PTPRD, SLIT2, PREX2, FAT1, SMARCA4, PRKCI, CDKN2A, PBRM1, GNA11, HRAS, TEK, CCN6, APCDD1, NTRK1, FGF7, MDM2, CDK4, PTPN11, MAP2K2, MAP2K4, CDH2, PARP3, MERTK, DOT1L, CTNNB1, HSP90AA1, CDKN2B, GATA2, FGF14, SMO, EPHA7, DIS3, SPEN, TSC2, APC, XPO1, CDK12, ZNF217, TP53, AXIN1, POLD1, FANCL, CYP2C8, INSRR, INPP4B, KDM5C, FBXW7, NKX2-1, MAP3K13, VHL, DDR2, NOTCH2, NF1, BCL2A1, FGF3, SETD2, TOP2A, SF3B1, CCNE1, FGF23, CRBN, NOTCH1, TAF1, CCND2, PIK3R1, GRIN2A, EPHB6, FUBP1, RAD52, SOCS1, BCL2L1, CHEK2, AKT2, BARD1, IDH2, AURKA, PTCH1, FOXP1, TENT5C, MED12, FOXL2, PRKAR1A, HNF1A, FANCI, CDK6, BLM, GABRA6, BCL6, NOTCH3, CYP3A4, HSD3B1, SULT1A1, RET, RAD50, KMT2A, GLI1, GALNT12, ABL1, TPMT, DICER1, EPHB4, AKT3, GATA6, UMPS, FGF10, SLC22A2, MTHFR, PMS2, CDC73, MYC, XRCC2, RUNX1, RAF1, SMARCD1, BCOR, FANCG, CDH20, PAK5, IGF1, IRF2, PIK3CB, STK11, ERCC4, FRS2, IKBKE, CARD11, IGF1R, FAT3, PLCG2, NRAS, QKI, MITF, GNA13, CTNNA1, TSC1, MUTYH, CD79B, IDH1, BCL2L2, PDCD1LG2, BTG1, RANBP2, CD79A, RNF43
